Paper: PMC9840167
Gene lists read by software from the paper's tables and supplementary files (Rummagene). Names were converted to human gene symbols, whatever the organism studied; row order is not kept.

Column: NIHMS1861570-supplement-main_supplementary_materials.docx-2-Gene
Genes (18): AREG, UBC, HES1, EREG, HES4, BTC, NOTCH3, COL1A1, NOTCH4, TNC, JAG1, EPGN, HBEGF, DLL4, NOTCH2, EGF, NOTCH1, TGFA
